Gene lists read by software from the paper's tables and supplementary files (Rummagene). Names were converted to human gene symbols, whatever the organism studied; row order is not kept.

Genes (11): AP4S1, ATG5, CCT5, DNM2, DYNC1H1, EPG5, HTT, SNX14, TECPR2, VPS11, WDR45
Column: main.nxml--Gene
Caption: with examples of diseases grouped by the stage of their perturbation of the pathway (**Table 1**)  List of genes, associated proteins, and childhood-onset neurodegenerative diseases associated with impaired autophagy, ordered by the likely position of each main defect in the autophagy pathway. Gene and protein names as published in UniProt www.uniprot.orgTSC1, TSC2e.g. ND5e.g. ATXN3WDR45e.g. C19orf12ATG5TECPR2AP4S1EPM2A, EPM2BSQSTM1/P62IT15VPS11SPG11, ZFYVE26EPG5CCT5SNX14DNM2DYNC1H1

Paper: PMC7232014
